Paper: PMC12461729
Source: Rummagene, which extracts columns of genes from supplementary tables. Genes are given as human symbols even where the study used another organism, and not in the table's order.

Column: main.nxml-Table_1-Gene
Genes (10): CALM1, TRDN, CALM2, CACNA1C, RYR2, KCNQ1, CALM3, TECRL, KCNH2, SCN5A
